Gene lists read by software from the paper's tables and supplementary files (Rummagene). Names were converted to human gene symbols, whatever the organism studied; row order is not kept.

Genes (25): CCL2, CCL22, CCL3, CCL4, CCL5, CCL7, CX3CL1, CXCL1, CXCL10, CXCL8, EGF, FGF2, IL10, IL13, IL15, IL17A, IL2, IL3, IL4, IL5, IL6, IL7, IL9, TNF, VEGFA
Column: mmc1.pdf-8-Unnamed_0

Paper: PMC11576392
